Paper: PMC5760292
Gene lists read by software from the paper's tables and supplementary files (Rummagene). Names were converted to human gene symbols, whatever the organism studied; row order is not kept.

Column: v1.xml-Table_2-Mappedgenee
Genes (12): ANKLE1 BABAM1 BRCA2 CDH1 DNAH11 HNF1B LRFN2 MDM4 MLLT10 MYRF PSCA TERT
